Gene lists read by software from the paper's tables and supplementary files (Rummagene). Names were converted to human gene symbols, whatever the organism studied; row order is not kept.

Genes (684): ABCG1, ABHD4, ABHD5, ABRACL, ABTB1, ACLY, ACO1, ACO2, ACP1, ACTG1, ACTN1, ACTN4, ADD1, ADD2, ADH5, ADIPOR1, ADO, AHCYL1, AIMP1, AK6, AKAP7, AKNA, AKT2, ALG5, ANP32E, ANXA11, AOAH, AP1M1, AP2A1, AP5B1, APLP2, APTX, ARAP1, AREL1, ARF3, ARF5, ARHGAP1, ARHGEF1, ARID3B, ARL4A, ARMCX6, ARRB1, ASF1B, ATF7IP, ATG4A, ATG9A, ATOSB, ATP2B4, ATRAID, B2M, BAHD1, BAP1, BBC3, BECN1, BHLHE40, BIN2, BMF, BMX, BNIP3L, BOLA3, BRD4, BRPF3, BSG, BTG3, C1QBP, CALCOCO1, CAMTA2, CAP1, CAPN1, CARD6, CASC3, CAT, CCDC174, CCDC43, CCDC97, CCNA2, CCNB2, CCNI, CCNK, CD2BP2, CD44, CD48, CD63, CD69, CD82, CDC16, CDC20, CDS2, CENPV, CEP63, CETN3, CFAP36, CHAF1A, CHCHD1, CHD4, CHD8, CHMP4B, CHORDC1, CHP1, CISD1, CLEC2D, CLNS1A, CLPTM1, CMAS, CMC1, CMC2, CMIP, CMPK2, CNIH1, CNOT3, COA4, COMMD2, COMMD3, COMMD6, COPA, COPS5, COQ3, CORO1C, COX11, COX6A1, COX7B, CPPED1, CPQ, CRAT, CRIP2, CRISPLD2, CRLS1, CSNK1D, CSNK1E, CSNK1G3, CTDP1, CTDSP2, CTNNA1, CUTC, CWC15, CYB5R3, CYCS, CYP2R1, DAPK2, DAZAP2, DCAF12, DCAF7, DCUN1D5, DDX23, DENND5A, DGAT2, DHRS7B, DHX38, DLG4, DNAJB6, DNAJC13, DNAJC15, DNAJC19, DNAJC2, DNAJC9, DNM2, DNTTIP1, DOCK8, DOK1, DPH5, DUSP12, E2F2, ECI2, EEF1A1, EEF2, EEPD1, EHD1, EHD4, EI24, EIF2S1, EIF2S2, EIF3E, EIF4E, EIF4G1, EIF5, ELL, ELMO1, EMC2, EML4, ENG, ENY2, EPB41, EPS15L1, ERF, ESYT1, EXOSC8, F13A1, FAIM, FAM131A, FAM162A, FAM168B, FANCL, FASTKD2, FBRSL1, FBXO22, FBXO7, FCF1, FCRL5, FDX1, FERMT3, FKBP3, FLI1, FLII, FNBP1, FOXO3, FOXO4, FRAT1, FZR1, GAK, GALNT10, GALNT2, GATA1, GATA2, GBF1, GEMIN6, GFM2, GLIPR2, GLMN, GLOD4, GLUL, GMEB2, GNAS, GNB4, GNPAT, GOLT1B, GP1BA, GP9, GPATCH11, GPR171, GPR183, GPSM2, GRINA, GRPEL2, GSK3A, GTF2H5, GTF3C1, GTPBP2, GZMA, HACD3, HDAC4, HDDC2, HGS, HIGD1A, HINT3, HIPK1, HIPK2, HK1, HPSE, HSCB, HSD17B12, HYCC1, HYLS1, IFI27, IFIT1, IFIT3, IFRD2, IFT57, IFT74, IGBP1, IGFBP4, IMPA2, INPP5D, INPP5F, INPP5K, INVS, IQGAP1, IQSEC1, IRF2, IRF2BPL, ISCA1, ISG15, ITGAL, ITGAX, ITGB2, ITGB3BP, ITPA, JAK1, KATNA1, KBTBD3, KCTD21, KDM4A, KDM5C, KDM6B, KHSRP, KLF13, KMT2B, KPNB1, LARP1B, LASP1, LDHB, LEPROTL1, LGALS9, LIMK1, LMO2, LMTK1, LPCAT3, LPGAT1, LPP, LSM1, LSM5, LUC7L3, LYRM2, LYRM4, MADD, MAEA, MAK16, MAML3, MAN2B2, MAP2K2, MAP4, MAPDA, MAPK14, MARK2, MARK4, MBP, MCOLN2, MCTS1, MED15, MED21, MED25, METAP2, METTL5, MFF, MFN2, MGLL, MGMT, MID1IP1, MINK1, MITD1, MKI67, MKRN1, MNAT1, MOCS2, MPHOSPH10, MPP1, MRPL1, MRPL20, MRPL27, MRPL3, MRPL39, MRPL47, MRPL50, MRPS14, MRPS18C, MRPS22, MRPS31, MRPS33, MRPS35, MS4A1, MSRA, MSRB3, MTA3, MTERF4, MTHFD2, MTMR3, MYH9, MYO1D, MYO5A, NACA, NAGA, NAP1L4, NBEAL2, NCBP2, NCKAP5L, NCOA4, NCOR2, NDUFAF4, NDUFAF5, NDUFAF7, NDUFB3, NDUFB8, NFKB1, NIFK, NLRC4, NLRP6, NNT, NOL11, NOP58, NOTCH1, NPEPPS, NPLOC4, NR1H2, NSA2, NSF, NUCB1, NUDCD1, NUDCD2, NUFIP1, NUP43, NUP88, NUP98, OAS3, OGDH, OGFRL1, ORC3, OSGEPL1, OSTC, OTUD5, P4HB, PACSIN2, PALS2, PARL, PARP4, PCBP2, PCNA, PDP2, PECAM1, PEX2, PGD, PHF8, PHOSPHO1, PI4KB, PIAS1, PIK3AP1, PIK3CB, PIM1, PINK1, PIP4K2C, PIP5K1C, PKN2, PKP4, PLD3, PLIN3, PLVAP, PMPCB, PNPLA2, POLE3, POLE4, POLR2A, POLR2C, POLR2D, POMP, POR, PPA2, PPIG, PPP1R10, PPP1R15A, PPP1R9B, PPP2R5B, PPP6C, PPP6R1, PPWD1, PRDX1, PRDX4, PREX1, PRF1, PRIMPOL, PRKACA, PRKDC, PRMT3, PRPF8, PRRC2A, PSMA2, PSMA4, PSMD14, PSME3, PTBP1, PTPN1, PUS3, PYCARD, R3HDM4, RAB36, RAB37, RAB3D, RAB5C, RAB8A, RABEP1, RABGAP1L, RALA, RALBP1, RBM22, RBM45, RDH14, RERE, REXO2, RFC4, RFK, RFX2, RIPK2, RMDN1, RMND5A, RNASEH2B, RNASEL, RNF10, RNF11, RNF123, RNF139, RNF4, ROMO1, RPAIN, RPF1, RPF2, RPL22, RPL22L1, RPL27A, RPL4, RPL5, RPL7A, RPL7L1, RPLP0, RPLP1, RPP30, RPP38, RPRD1B, RPS14, RPS15A, RPS2, RPS21, RPS25, RPS27L, RPS3, RPS6KA2, RPS9, RRAS2, RRM2, RSAD2, RSRC2, RUNDC1, SCAF1, SCAMP5, SCP2, SDF2L1, SDHAF1, SEC14L1, SEC16A, SEC22A, SEC23B, SEC61G, SELP, SELPLG, SETD1B, SF3B6, SH2B3, SH2D3C, SH3KBP1, SIK3, SIPA1L1, SIRT2, SKIC2, SKIC8, SLAMF6, SLC12A4, SLC15A3, SLC25A12, SLC35A2, SLC38A1, SLC38A12, SLC38A6, SLC7A5, SLC9A1, SMIM7, SMOX, SMYD2, SNRPD1, SNRPD3, SNRPE, SNUPN, SNX2, SORL1, SORT1, SP2, SPECC1, SPEN, SPOP, SQSTM1, SRP19, SRP72, SRP9, SRSF3, SSBP1, SSBP3, SSH1, SSR4, STAT5A, STAT5B, STAU1, STIM1, STK10, STK24, STK40, STRBP, STX2, SUB1, SUDS3, SUGT1, SYTL3, TACC1, TADA3, TAF9, TAGAP, TAL1, TALDO1, TAP2, TAX1BP1, TBC1D2, TBC1D22A, TBCA, TCEAL8, TDRD3, TDRD7, TEX30, TFIP11, TGM3, THNSL1, THOC1, THOC7, TIMCC, TIMM17A, TIMP2, TJP2, TLE3, TLN1, TLR1, TM9SF4, TMBIM6, TMEM101, TMEM126A, TMEM135, TMEM230, TMEM243, TMEM38A, TMEM43, TNRC18, TOB2, TOMM7, TPT1, TRAFD1, TRIM8, TRMT10B, TRMT6, TRNT1, TSLIG1, TSPAN31, TTYH3, TUBA1C, TXNDC15, TXNDC9, TYMS, TYW3, UBAP2L, UBE2B, UBE2H, UBE2L6, UBE2R2, UFM1, ULK1, UNC13D, UPF1, UPF3B, UQCC5, UQCRB, UQCRH, USP19, UTP3, VAMP1, VANGL1, VASP, VCL, VPS18, VPS37B, WBP11, WBP1L, WBP2, WDR26, WDR45, WDTC1, WNK1, XPA, XPC, XPO6, XPO7, XTBD1, YIPF4, YPEL3, ZBP1, ZBTB10, ZBTB7A, ZC3H18, ZC3H4, ZCRB1, ZDHHC7, ZFP36L1, ZFPM1, ZSWIM4
Column: EMMM-13-e13328-s003.xlsx-3_overlap_with_mouse-ensembl_gene_id
Caption: identification of 6657 genes significantly associated with the DMD group and steroid treatment (Dataset **EV9**)  Dataset EV9  Click here for additional data file

Genes (683): ABCG1, ABHD4, ABHD5, ABRACL, ABTB1, ACLY, ACO1, ACO2, ACP1, ACTG1, ACTN1, ACTN4, ADD1, ADD2, ADH5, ADIPOR1, ADO, AHCYL1, AIMP1, AK6, AKAP7, AKNA, AKT2, ALG5, ANP32E, ANXA11, AOAH, AP1M1, AP2A1, AP5B1, APLP2, APTX, ARAP1, AREL1, ARF3, ARF5, ARHGAP1, ARHGEF1, ARID3B, ARL4A, ARMCX6, ARRB1, ASF1B, ATF7IP, ATG4A, ATG9A, ATOSB, ATP2B4, ATRAID, B2M, BAHD1, BAP1, BBC3, BECN1, BHLHE40, BIN2, BMF, BMX, BNIP3L, BOLA3, BRD4, BRPF3, BSG, BTG3, C1QBP, CALCOCO1, CAMTA2, CAP1, CAPN1, CARD6, CASC3, CAT, CCDC174, CCDC43, CCDC97, CCNA2, CCNB2, CCNI, CCNK, CD2BP2, CD44, CD48, CD63, CD69, CD82, CDC16, CDC20, CDS2, CENPV, CEP63, CETN3, CFAP36, CHAF1A, CHCHD1, CHD4, CHD8, CHMP4B, CHORDC1, CHP1, CISD1, CLEC2D, CLNS1A, CLPTM1, CMAS, CMC1, CMC2, CMIP, CMPK2, CNIH1, CNOT3, COA4, COMMD2, COMMD3, COMMD6, COPA, COPS5, COQ3, CORO1C, COX11, COX6A1, COX7B, CPPED1, CPQ, CRAT, CRIP2, CRISPLD2, CRLS1, CSNK1D, CSNK1E, CSNK1G3, CTDP1, CTDSP2, CTNNA1, CUTC, CWC15, CYB5R3, CYCS, CYP2R1, DAPK2, DAZAP2, DCAF12, DCAF7, DCUN1D5, DDX23, DENND5A, DGAT2, DHRS7B, DHX38, DLG4, DNAJB6, DNAJC13, DNAJC15, DNAJC19, DNAJC2, DNAJC9, DNM2, DNTTIP1, DOCK8, DOK1, DPH5, DUSP12, E2F2, ECI2, EEF1A1, EEF2, EEPD1, EHD1, EHD4, EI24, EIF2S1, EIF2S2, EIF3E, EIF4E, EIF4G1, EIF5, ELL, ELMO1, EMC2, EML4, ENG, ENY2, EPB41, EPS15L1, ERF, ESYT1, EXOSC8, F13A1, FAIM, FAM131A, FAM162A, FAM168B, FANCL, FASTKD2, FBRSL1, FBXO22, FBXO7, FCF1, FCRL5, FDX1, FERMT3, FKBP3, FLI1, FLII, FNBP1, FOXO3, FOXO4, FRAT1, FZR1, GAK, GALNT10, GALNT2, GATA1, GATA2, GBF1, GEMIN6, GFM2, GLIPR2, GLMN, GLOD4, GLUL, GMEB2, GNAS, GNB4, GNPAT, GOLT1B, GP1BA, GP9, GPATCH11, GPR171, GPR183, GPSM2, GRINA, GRPEL2, GSK3A, GTF2H5, GTF3C1, GTPBP2, GZMA, HACD3, HDAC4, HDDC2, HGS, HIGD1A, HINT3, HIPK1, HIPK2, HK1, HPSE, HSCB, HSD17B12, HYCC1, HYLS1, IFI27, IFIT1, IFIT3, IFRD2, IFT57, IFT74, IGBP1, IGFBP4, IMPA2, INPP5D, INPP5F, INPP5K, INVS, IQGAP1, IQSEC1, IRF2, IRF2BPL, ISCA1, ISG15, ITGAL, ITGAX, ITGB2, ITGB3BP, ITPA, JAK1, KATNA1, KBTBD3, KCTD21, KDM4A, KDM5C, KDM6B, KHSRP, KLF13, KMT2B, KPNB1, LARP1B, LASP1, LDHB, LEPROTL1, LGALS9, LIMK1, LMO2, LMTK1, LPCAT3, LPGAT1, LPP, LSM1, LSM5, LUC7L3, LYRM2, LYRM4, MADD, MAEA, MAK16, MAML3, MAN2B2, MAP2K2, MAP4, MAPDA, MAPK14, MARK2, MARK4, MBP, MCOLN2, MCTS1, MED15, MED21, MED25, METAP2, METTL5, MFF, MFN2, MGLL, MGMT, MID1IP1, MINK1, MITD1, MKI67, MKRN1, MNAT1, MOCS2, MPHOSPH10, MPP1, MRPL1, MRPL20, MRPL27, MRPL3, MRPL39, MRPL47, MRPL50, MRPS14, MRPS18C, MRPS22, MRPS31, MRPS33, MRPS35, MS4A1, MSRA, MSRB3, MTA3, MTERF4, MTHFD2, MTMR3, MYH9, MYO1D, MYO5A, NACA, NAGA, NAP1L4, NBEAL2, NCBP2, NCKAP5L, NCOA4, NCOR2, NDUFAF4, NDUFAF5, NDUFAF7, NDUFB3, NDUFB8, NFKB1, NIFK, NLRC4, NLRP6, NNT, NOL11, NOP58, NOTCH1, NPEPPS, NPLOC4, NR1H2, NSA2, NSF, NUCB1, NUDCD1, NUDCD2, NUFIP1, NUP43, NUP88, NUP98, OAS3, OGDH, OGFRL1, ORC3, OSGEPL1, OSTC, OTUD5, P4HB, PACSIN2, PARL, PARP4, PCBP2, PCNA, PDP2, PECAM1, PEX2, PGD, PHF8, PHOSPHO1, PI4KB, PIAS1, PIK3AP1, PIK3CB, PIM1, PINK1, PIP4K2C, PIP5K1C, PKN2, PKP4, PLD3, PLIN3, PLVAP, PMPCB, PNPLA2, POLE3, POLE4, POLR2A, POLR2C, POLR2D, POMP, POR, PPA2, PPIG, PPP1R10, PPP1R15A, PPP1R9B, PPP2R5B, PPP6C, PPP6R1, PPWD1, PRDX1, PRDX4, PREX1, PRF1, PRIMPOL, PRKACA, PRKDC, PRMT3, PRPF8, PRRC2A, PSMA2, PSMA4, PSMD14, PSME3, PTBP1, PTPN1, PUS3, PYCARD, R3HDM4, RAB36, RAB37, RAB3D, RAB5C, RAB8A, RABEP1, RABGAP1L, RALA, RALBP1, RBM22, RBM45, RDH14, RERE, REXO2, RFC4, RFK, RFX2, RIPK2, RMDN1, RMND5A, RNASEH2B, RNASEL, RNF10, RNF11, RNF123, RNF139, RNF4, ROMO1, RPAIN, RPF1, RPF2, RPL22, RPL22L1, RPL27A, RPL4, RPL5, RPL7A, RPL7L1, RPLP0, RPLP1, RPP30, RPP38, RPRD1B, RPS14, RPS15A, RPS2, RPS21, RPS25, RPS27L, RPS3, RPS6KA2, RPS9, RRAS2, RRM2, RSAD2, RSRC2, RUNDC1, SCAF1, SCAMP5, SCP2, SDF2L1, SDHAF1, SEC14L1, SEC16A, SEC22A, SEC23B, SEC61G, SELP, SELPLG, SETD1B, SF3B6, SH2B3, SH2D3C, SH3KBP1, SIK3, SIPA1L1, SIRT2, SKIC2, SKIC8, SLAMF6, SLC12A4, SLC15A3, SLC25A12, SLC35A2, SLC38A1, SLC38A12, SLC38A6, SLC7A5, SLC9A1, SMIM7, SMOX, SMYD2, SNRPD1, SNRPD3, SNRPE, SNUPN, SNX2, SORL1, SORT1, SP2, SPECC1, SPEN, SPOP, SQSTM1, SRP19, SRP72, SRP9, SRSF3, SSBP1, SSBP3, SSH1, SSR4, STAT5A, STAT5B, STAU1, STIM1, STK10, STK24, STK40, STRBP, STX2, SUB1, SUDS3, SUGT1, SYTL3, TACC1, TADA3, TAF9, TAGAP, TAL1, TALDO1, TAP2, TAX1BP1, TBC1D2, TBC1D22A, TBCA, TCEAL8, TDRD3, TDRD7, TEX30, TFIP11, TGM3, THNSL1, THOC1, THOC7, TIMCC, TIMM17A, TIMP2, TJP2, TLE3, TLN1, TLR1, TM9SF4, TMBIM6, TMEM101, TMEM126A, TMEM135, TMEM230, TMEM243, TMEM38A, TMEM43, TNRC18, TOB2, TOMM7, TPT1, TRAFD1, TRIM8, TRMT10B, TRMT6, TRNT1, TSLIG1, TSPAN31, TTYH3, TUBA1C, TXNDC15, TXNDC9, TYMS, TYW3, UBAP2L, UBE2B, UBE2H, UBE2L6, UBE2R2, UFM1, ULK1, UNC13D, UPF1, UPF3B, UQCC5, UQCRB, UQCRH, USP19, UTP3, VAMP1, VANGL1, VASP, VCL, VPS18, VPS37B, WBP11, WBP1L, WBP2, WDR26, WDR45, WDTC1, WNK1, XPA, XPC, XPO6, XPO7, XTBD1, YIPF4, YPEL3, ZBP1, ZBTB10, ZBTB7A, ZC3H18, ZC3H4, ZCRB1, ZDHHC7, ZFP36L1, ZFPM1, ZSWIM4
Column: EMMM-13-e13328-s003.xlsx-3_overlap_with_mouse-hgnc_symbol
Caption: identification of 6657 genes significantly associated with the DMD group and steroid treatment (Dataset **EV9**)  Dataset EV9  Click here for additional data file

Paper: PMC8033515
